Gene lists read by software from the paper's tables and supplementary files (Rummagene). Names were converted to human gene symbols, whatever the organism studied; row order is not kept.

Genes (639): SHANK2, CACNA1C, PMS2, CIDEC, HS6ST2, LRFN5, HSP90AB1, PDXDC1, TRIM27, GALNT6, PTGER2, NHLRC3, PHC3, PON2, RNF151, DMRTC2, BOK, RNPEPL1, PSD3, RPUSD3, HOXA1, EXOSC9, NFS1, SLC30A9, IL21, SPATA20, SLC52A3, TAP2, MAP3K7, PSMC4, CNGA4, BICRA, TEX14, NFIB, CLN8, DENND11, PAPLN, FGF12, CHD3, ZCCHC4, PHACTR4, LMF1, NCKAP5, TMCO1, SLC17A9, HERC5, DMPK, IRF2BPL, THAP9, NUCKS1, FLI1, CARHSP1, CRTC1, SFR1, SDK2, HOXC10, SLC38A12, CEP104, CAMSAP2, GPR155, GPATCH2L, FLNB, SYNE2, FTO, RANBP17, FRMD4A, BAG4, CPNE1, OTOF, SV2A, MIEF1, CRYBG2, HOXA3, UROS, KIAA1614, ZNF503, CLEC16A, PGK1, ZSCAN16, UBTD2, PAX8, AZGP1, EPRS1, ASMTL, USP28, HAAO, KIF2C, GASK1B, SCARB1, COL11A1, PGP, MMD, DRC1, KLK11, TLK2, FSD2, NSMCE2, SH2B1, WDR6, CYSTM1, PHLPP1, ESYT1, CRB3, TAF5L, CLDN14, IQCC, COMMD6, IQANK1, IKBKB, CFAP157, PITPNM2, HSF2, DMD, GPC6, TRPV2, HLCS, PPARA, DIPK1B, BDH1, DR1, TYSND1, PTPRH, ARMCX2, PHACTR1, ZNF12, GRIN2D, BACE2, TEK, SORBS1, GID8, NDUFS5, RNF20, CEP41, PNKP, HJURP, TUBB4A, COL15A1, DIO2, MAPT, PPP4C, PSMB8, KIF4A, PPY, TMEM239, TFR2, CHD9, MECOM, RAB30, GJB2, RBP1, PRKACA, PPP6R2, PCM1, NIPSNAP3A, WAC, BCL2, ZNF3, SAP30, SEMA5A, ZBTB47, SAMD12, ATP6V0D2, ANKRD61, TET1, RPS19, NEFH, WDR47, EIF2AK1, MECP2, FAH, ME3, SUSD4, TM9SF2, SH3D19, WNT3A, PDIA6, PREX1, CASKIN1, ARHGAP22, PACS1, TRIM62, IFT20, SERTAD4, KHSRP, RGMA, CCDC50, UNC80, KLK10, RAB7A, PTGIS, SCYL3, IL7, DIO3, CDON, SPTY2D1, IL32, KCNA6, DUSP9, PSMG3, SLC12A8, EEFSEC, CCDC28B, SOCS5, LGALS2, PDZD11, SNX10, SURF6, EHD1, CFAP70, HOXA2, EFHC1, DYRK3, GPRC5D, HRCT1, RSBN1, PIK3IP1, LONP1, MYCBPAP, RABL6, DLGAP1, FOXK2, XIRP1, PBX1, NBAS, NECTIN4, MYCBP, ZDHHC12, SRRM2, ITGA1, MATN2, UGT8, CDCA4, CYFIP2, UCHL3, ATAD1, SCNN1A, BBS4, ARX, ERBB3, GPR160, GOLM2, SGMS1, PDGFB, MSC, RRAGC, CCNB1IP1, MEF2D, DMAC2, TMEM80, CHDH, PAIP1, PLEKHA6, GRM7, RUNX1, LASP1, CAMKV, NUDT16L1, CHD4, CDC6, SLC4A5, GATA5, ZDHHC17, ZNF274, PPP1R15B, TNFRSF1A, FRRS1L, LANCL2, PITPNA, ZBTB37, TRNAU1AP, BRD3, EXT2, PKHD1L1, KLF13, POU2AF3, CXCL12, USP43, BANP, PRSS8, HERC6, CLCC1, RBPMS, PA2G4, EGFR, NPHP1, MCTP1, FGF1, USB1, TRIM72, PHB2, ADPRHL1, AIMP2, ITGA11, SPHK1, FMOD, TNFSF8, FOXA1, KLHL14, PRKD1, NFYC, ZFR2, KIAA1217, SCRIB, CCAR1, KRIT1, KDM2B, SEC61A1, CHST3, TTC7B, PTDSS2, POLA1, TLCD3A, ATP6V1C2, SPAG5, HIC2, EPB41L4A, PKN3, KDR, SLC16A12, BLTP2, MLLT6, MMADHC, CAV1, PRKCE, CFAP20, MRPS25, SLC26A1, SP2, CCDC13, ZACN, OXSM, IVNS1ABP, PIGB, VSIG2, ZC3H10, SP5, MTFR1, DCUN1D4, NGLY1, HSBP1L1, TNF, LAMA1, ERI1, DCDC2B, DOCK3, PDK3, MYO1G, TDRD3, RAC3, BOLA1, MCF2L2, DIABLO, NOD1, NRG2, VPS53, TRMT10A, VTCN1, ZSCAN2, GLRX5, REN, TRPM1, PALS1, MED22, PSMA6, VDAC1, TNRC6A, TTYH3, CCDC9B, MEAK7, LBHD2, GON4L, PBX3, RBM15B, SYT5, ENTPD2, PITPNB, TMA16, FMNL2, EDAR, CCZ1, DNAJC9, PTPN5, PIK3CB, TSPAN31, CCDC149, EFCAB11, KPNA1, RNH1, SERINC1, DTX4, VPS4B, LPAR1, CLDN25, IL17RB, SNRK, EVI5L, ARR3, NR6A1, GSE1, RSPH6A, PRSS12, PER1, WWOX, MINK1, CTPS2, POGLUT1, LAX1, BLCAP, NFATC4, SUPT16H, BPIFB1, CRCT1, RNF34, DAP3, MAX, SIDT2, RUVBL1, PTOV1, MINDY4, IL2RA, UAP1L1, MYO18A, KREMEN1, PCSK7, ZNF407, WDR25, EFEMP2, CTSW, THAP4, INPP5K, CAPN10, ZNF212, TMX2, ZBTB11, TRIB1, SNX29, PTPRG, RIN2, FLYWCH2, WWP1, GCNT4, P2RX6, BRINP3, MANF, PLCE1, ZFHX2, TIMMDC1, TNFRSF17, ZNF133, KCNQ1, LIMK2, PSMD12, DHFR, ITPKA, SERPINH1, NMT1, ATP6AP1, LTBP3, RBFOX3, CD34, NAPG, FBXO47, GPR25, BCKDHA, CACNA1S, PIGV, CHRNE, BAK1, BCAT2, PDE2A, SAR1A, PDZRN3, TMEM234, MYOZ2, CDR2L, SORCS2, HTRA1, TTC27, MMP15, SDC2, GIT1, TGFBRAP1, EPS8L2, RPF1, SBSN, RARA, RHBDL3, ST6GALNAC2, RALGAPB, NANS, TBL3, MTCL1, LPP, TRAF7, TECR, EXOC5, GAPDHS, SEC23B, SLC10A7, CHRNB2, PMM2, ZNF783, GRIN2C, UCKL1, HOXC8, PDGFRL, TRAIP, SAPCD2, ZNF512B, PLEKHM1, IQSEC1, ZBTB35, HPX, FIBP, MAPKAPK5, SEC24D, IFT27, PDE6B, ZFYVE28, CHCHD1, UHRF1, RXRA, EPB41, SOX8, SRL, LETMD1, BCL6, ZBTB1, RPL24, CACNA1G, SLC2A11, PCGF1, RTF1, CADM1, HSD11B1L, STXBP1, KIF17, SERPINE1, PSD2, OVOL2, CDK14, ZER1, PELO, VAPA, CD200, PRMT8, SENP1, DUSP4, ZSCAN21, CTIF, MYBL2, CLCN2, TRIM65, PLD2, TAF9B, DEAF1, TMEM126A, TKTL2, HGFAC, SLC18B1, MFSD6, ZNF214, SKAP1, MID1, FOXD3, TEX2, FRY, FBLN5, DNMBP, NRXN2, DCAF1, IRAK1, MMP25, NRP2, TCEAL1, PRKAA1, HOXB2, TTLL5, SMAD2, KAT8, CFL2, HIGD1A, SMPD3, HYLS1, ST6GAL2, SMARCD3, PNPO, NUMB, HOXC9, EFCAB9, STX8, PROSER2, HOXD8, PLEKHA5, DUSP22, PTGER3, PDE7A, GIGYF1, TEX29, CADM4, NNAT, SLC7A4, ZNFX1, TMEM245, MIB1, RET, TMEM120A, CD2, KCTD16, KLK12, KLHDC9, PRR15, HOXB3, GRAMD2B, TAGLN, MSI2, SPATS2L, TMTC2, CASQ1, MPHOSPH8, RGS12, ZBTB40, TK1, STX5, HSPBP1, MYLK2, MAPK8, HECTD4, POLR2H, CD2AP, KLHDC4, NR4A2, RNF220, MRPL38, RNF41, SRRM5, TRAF3IP2, DCAKD, MYOF
Column: 12864_2020_6656_MOESM9_ESM.xls-Sheet1-Gene_Symbol
Caption: as their premiRNAs and mature miRNAs. MiRNAs were further verified by miRPara software, and 43**8**  Additional file 9: Table S8. Regulatory relationship between lncRNAs, miRNAs and mRNAs

Paper: PMC7092584
